Paper: PMC4839534
Gene lists read by software from the paper's tables and supplementary files (Rummagene). Names were converted to human gene symbols, whatever the organism studied; row order is not kept.

Column: v1.xml-Table_2-Nearest_gene
Genes (9): DCDC1, MPP7, NME8, WNT16, CPED1, ESR1, TMEM263, DNM3, LRP5

Column: v1.xml-Table_3-Nearest_gene
Genes (8): GPATCH1, HLA-C, TNFRSF11B, WNT4, LIN7C, SOX9, WLS, SPTBN1
